Source: Rummagene, which extracts columns of genes from supplementary tables. Genes are given as human symbols even where the study used another organism, and not in the table's order.

Genes (7): CX3CR1 CCR2 ACTB IL10 NDUFAF6 LDHA IFNB1
Column: 41467_2026_78156_MOESM1_ESM.pdf-11-PIEZO1

Paper: PMC13736887
